Paper: PMC8101288
Gene lists read by software from the paper's tables and supplementary files (Rummagene). Names were converted to human gene symbols, whatever the organism studied; row order is not kept.

Column: Table_5.XLSX-Annotation-Gene_Symbol
Caption: of nine proteins was upregulated in both Rhesus and Cynomolgus macaques (Figure 2C and **Supplementary Table 5**)  The underlying data of the Circo plot and share GO terms for Figure 2C  Click here for additional data file
Genes (109): CSRP1 ACTC1 ITIH4 H2AC8 NPIPA8 UBE2L3 H2AZ1 DBNL ARPC3 NRGN BRK1 H2BC12 HRG NPIPA1 FGB H2AC25 COXFA4 NME1 SAA1 VASP ISOC1 ARPC2 C4B_2 SSR3 RAB1B HLA-C CTSD CYCS MTPN RAB14 CCL5 EHD3 C5 CP RPS7 ORM1 PIN4 HINT1 NME1-NME2 RAB35 DAD1 NPIPA5 HYOU1 H2AC21 H2BC3 COX6C CLU H1-4 S100A9 PRAF2 FGA C4B IGLL5 RAB8A C3 A2M ANXA5 RSU1 GNG5 APCS DYNLRB1 RAB8B MAPRE1 TPM2 PLEK HEPH TGIF2LX NME2 ZYX PLP2 RAB11B TTR RAC1 BIN2 H2AC4 C4A APOC3 CARHSP1 HSD17B11 RAP1B GNG11 EIF5A RAB10 EFHD2 MDFIC PGM2 HP TPM3 RAB11A APOC2 S100A4 SERPINA1 HLA-E H2BC21 HEPHL1 APOE TPM1 EZR NPIPA7 TPT1 ILK HPR PIWIL3 RALB TBCA STX11 SAA2-SAA4 RTN4 RAB6A
